Paper: PMC8202434
Gene lists read by software from the paper's tables and supplementary files (Rummagene). Names were converted to human gene symbols, whatever the organism studied; row order is not kept.

Column: 44f8762cc34243a5fdea0a05.xlsx-DEGs_specific_for_each_wave-early_Up_CD4_specific
Caption: compute the scores for the CD4+ and CD8+ T cell subpopulations in COVID-19 patients (**Table 1**)
Genes (148): CHSY1 DTNBP1 FERRY3 NTPCR CTSA NAGA STAMBPL1 CDC7 MAP2K4 ZNF614 TCAF2 ARHGEF3 FLOT1 PTGER2 TP53INP1 PANK1 CFL2 KICS2 TEC HACE1 SBNO2 CSTF2T DPAGT1 GRN RFC2 PPP1R3B MCM3 ELOVL6 TAF1B TWSG1 ZNF75D FAM13A ETHE1 IRS1 RNASE6 LPAR6 ID2 GPRC5B HAUS3 ZNF101 PNPLA8 RTKN2 FTO FEM1C MEOX1 CASP10 TINF2 SYNE1 ELMO2 TFG IFNGR1 PDE4B RMI2 CTBS ACTR3 PITPNB ANXA2R B3GALNT1 GNG10 DDX3X OSTF1 BRMS1L TCEANC2 FILIP1L PDCD4 TMEM263 LAYN FIGNL1 DCLRE1C NCK2 GRAMD2B RAB11FIP4 PUS3 LONRF1 THEMIS ACO1 MOB3C DRC4 GPR19 STX12 SH3BP5 CPPED1 PPP2R1B SLC71A1 MTM1 SNX10 UGP2 LDHA SNX11 MCU STK17B IRF4 PLPP1 RAPGEF6 SCYL3 GPRIN3 CCR7 FLI1 ICAM1 FAM89A NUP160 FRMD6 IFNGR2 TM9SF1 AEN NPC1 GNAI1 HIVEP1 PDCL F2RL1 STX11 UBQLN2 FLVCR2 RPL36A-HNRNPH2 ITGA6 MSANTD4 PITRM1 PTPRO CD84 SLAMF6 SRBD1 ZNF682 LTA TXK HLA-DRB5 CFLAR ITK CD200R1 GLRX ZNF672 ZNF200 NLRP14 SGK1 LACTB YIPF1 CPEB4 BHLHE40 STARD5 C4orf46 TMEM185B IPPK CASP3 TIFA DNAJC18 EMILIN2 STAT3 KBTBD2 XBP1

Column: 44f8762cc34243a5fdea0a05.xlsx-DEGs_specific_for_each_wave-intermediate_Up_CD4_specific
Caption: compute the scores for the CD4+ and CD8+ T cell subpopulations in COVID-19 patients (**Table 1**)
Genes (283): RNF144B DISC1 RPS6KA5 LMO2 WDR12 P2RY14 CDKN2D SUV39H2 CHST5 METTL1 JAK3 RAPGEF2 NDFIP2 PFKP TAF5L PIGW HES4 RAB11A STX17 MACIR SUPT3H TMEM123 CCDC77 CGAS CHEK1 NANOG DPH1 DGLUCY RHEBL1 PPA1 SPTLC3 TIA1 NCOA3 S100A11 NUCB1 NLRC5 WASHC4 SCO2 DCBLD1 KMO SUB1 SCARB2 NADK EPB41L5 MMAA CALCOCO2 GCNT2 PDSS1 EXOC6 USP15 TARS1 HPRT1 PRR5 SLA2 CDKL1 CLSPN LYSMD2 KCNK15 NLN ARAP2 LMO4 RCN1 RAD51AP1 TNFSF13 STAT4 GEN1 IRGM C2orf66 NXT2 H2AC18 HYCC1 RP2 ZNF620 SLC29A1 PRMT3 DNAH12 APOO ACSL5 NBN SLC15A3 TAP2 TRIP6 ATF3 H2AC19 TTK KLF6 ACOT7 SPATA13 NKX3-1 PSMB10 WDR4 SYNE2 PUS7 PINLYP GRAMD1C ST3GAL6 HELZ2 LRATD2 IL18R1 GPR137B PRNP LPIN1 JAK2 PARP10 CTPS1 ADRB2 SERPINB9 SP140L ELOVL5 ANXA4 PSMA3 CTSO RMDN2 WDR64 ECE1 DCAF4 S100A6 TSPAN33 PUM3 FGF2 CD2AP ACOT4 TBC1D1 PFKM OR52K2 STIMATE-MUSTN1 PSAT1 ASCC3 C17orf67 TRIB2 ACTA2 CDC20 MPZL1 PARP15 CEP15 RHBDD1 NRBP1 PTPN1 CREM STIMATE NAA25 PROK2 HDAC4 HSPA1B CSF1 ENDOD1 SLC39A4 LMNB1 RNF157 TMEM62 SERPINB6 MCOLN2 XCL1 PSME1 PRKD2 USP42 C4BPB CD48 MOV10 AK4 INPP4B TAPBP CHRNA6 UCHL3 FAR2 STAP2 ABCB6 FARSB SIDT1 PSMA2 FANCL PRDX4 FKBP11 PALS1 DPM2 EIF2S2 TNFSF8 PODXL2 EXO1 PAICS LAMA2 ZMPSTE24 STK3 SP140 SLC18B1 TIGIT RGS13 KLRK1 ENTPD5 CAST UBE2E2 PCK2 SLFN13 WDR3 SH2D4A TRIP13 SYCP2 TRIM26 ANKFY1 STS HM13 ALPK1 HPSE CARD11 YARS1 TMEM229B FNDC3A SELENOI SMCHD1 MYO5C ZNF239 NEFH XRN1 UBXN2A LIF BUB1 GNGT2 RAB24 CBLN3 FYTTD1 ZSWIM5 DNPEP GTPBP1 DUSP22 WARS2 CD109 PSME2 APOL3 CD47 PSMA6 TREM1 ELF4 SNTB1 TAPBPL GSDMD POLR3H BLVRA CISD3 NEDD1 LY86 PSMA5 SLC25A28 NOD1 DNA2 UTP4 CSRNP1 SRM OR52N4 CAPG AFG2A RIPK2 ALOX5 CCZ1 FASLG PLEK UBXN8 ATP10A HSD11B2 KPNB1 SCLT1 RFESD LRRC3 NOTCH1 PSMA4 TBKBP1 OXCT1 GMNN PMF1 GSN FBXW8 MIER1 PIM1 ZNF880 HYAL2 BLMH PRSS23 MCL1 CA6 MANEA ATP2B4 ASPHD2 CXCL9 NDUFA9

Column: 44f8762cc34243a5fdea0a05.xlsx-DEGs_specific_for_each_wave-late_Up_CD4_specific
Caption: compute the scores for the CD4+ and CD8+ T cell subpopulations in COVID-19 patients (**Table 1**)
Genes (135): CXCR3 ZFP36 HDC FBXO32 SLC2A1 PHKA1 RUNX2 BSPRY NRP1 SEC61A2 NCOA2 ATP8B4 CDH3 CHST11 APOBEC3H KIAA1671 ADAM21 PROCR F5 CRYZ ATP6V0A4 HPGD MCTP2 IL7R DDX4 PALLD IL3 SYTL3 GLIPR2 POLR3G CYTIP SEMA4A HAVCR2 GIMAP1 BPNT1 HSD3B7 FURIN CYRIA ZBED2 STON2 SCAMP1 TFRC SLC7A5 POFUT4 RNF19A SERPINI1 CCR1 CD300A GALNT3 CDKN1A CIART DUSP6 TSHZ2 FAR1 NIPAL1 CLU SPAG1 GPAT3 COL6A3 TENT5C AHCYL2 FOSL1 GPR87 DUSP5 DDAH2 SMOX INSIG1 MKNK2 DYRK3 BBS12 CSE1L WIPI1 MOSPD2 CCND3 CXCL8 PRG4 PLAUR RBKS SLC25A4 RCAN2 DMD FGFBP2 CDH1 HAVCR1 TPST2 GALNT10 CLDND1 GZMA CXCL13 CHURC1-FNTB HOPX MSMO1 NKG7 SLAMF1 CCL3 CD180 OTOF INAFM1 SLFN12 SLC4A10 CXCR6 IL23R MAP1A FBXO30 SYNJ2BP-COX16 MZB1 PGGHG NAPSA MT1H IL10 GZMK RIMKLA METRNL CAPN2 SLC41A2 FES AHNAK PALM2AKAP2 H3-5 SERPING1 TIMD4 CCNA1 POU2AF1 EDNRB ARL5B UBE2D1 RUBCNL VWA5A SLC26A4 IL26 SPAG6 CLDN12 KBTBD8 GNLY RASGEF1A

Column: 44f8762cc34243a5fdea0a05.xlsx-DEGs_specific_for_each_wave-early_Up_CD8_specific
Caption: compute the scores for the CD4+ and CD8+ T cell subpopulations in COVID-19 patients (**Table 1**)
Genes (278): CSGALNACT1 RMI2 TAGAP H3-5 SH3BP5 TMEM187 ERGIC1 COTL1 DUSP5 ARL6IP5 DRC4 PPM1M TP53INP1 STAT4 RNF144B CSTF2T SMARCD3 ARL6IP6 TMEM263 NADK CYLD RAI2 OIP5 PTGER2 KBTBD2 STAMBPL1 WWC2 PDK1 MAP2K4 ALS2 NUCB2 FCGR3A SLC38A9 CCR7 SOCS3 KL CD69 SKAP1 IRF1 BTLA SLFN11 RAMP1 DACT1 KLHL8 LPAR6 SHISA5 SEPHS2 SS18 PITPNB PNPLA8 PEX11A SCYL3 NUP107 SOCS2 VPS26C BCL2 STK17B GSTA4 GLRX CTBS ZNF284 FGFR1OP2 LPXN SLC71A1 NXT2 ZBTB6 TPM4 BCL3 PARP15 HNRNPH2 FAM124B RCN2 IKZF4 PRDM1 PIK3AP1 UBE2W MSL3 BCL2A1 IRF8 TMEM70 TMEM120A TOPORS JAK3 NCR3 UGCG RBM7 REG4 MAP3K8 BHLHE40 NSD3 PUS3 SYCP2 CDK17 CYBC1 SLC25A33 VAV3 RAB20 UBE2J1 TSPAN13 FAM169A TNIP3 NOTCH1 HAVCR1 MYB PPP2R1B FOSL1 ACTR3 IFNAR2 EMC2 CD28 NFKBIZ PECR KLF10 CFL2 FAHD2B KLHL15 DTNBP1 NTAQ1 DNTT TTC7B PDCL POLR3A RRAS STK39 THEMIS HIVEP1 PPP1R18 IL1RAP EMILIN2 PLEK TFRC ABRAXAS1 STX12 FEM1C HLA-DRB5 EPB41L5 RIPK2 DPAGT1 SESN3 B3GALT2 CCDC9 DERA PHACTR2 RAD51AP1 CNN3 RNF149 PPP1R3B LCP2 CYREN FGD6 GPRIN3 TPST1 NCK2 TMEM243 CCZ1B AP1AR KBTBD8 CYSLTR2 SUSD4 CBR3 PGS1 MORC3 TCAIM CASP3 GIMAP6 HPGD TEC TINF2 OXR1 SSBP2 RGL1 PTGER4 UNG GTF3C5 MCTP2 HBS1L MTHFD2 EID3 MICA LNPEP SLC35A5 SGK1 MAFF MEST FLVCR2 SYNE1 SLAMF8 THAP9 ABHD5 TNFRSF10C HECW2 GADD45B IRGM CLIC1 ELOVL5 DDX3X CD84 RDH14 PITPNC1 ARID5A SLC9B2 PCLAF MXD3 ARID5B TTC39C DENND4A CMTM8 CDKN1A GRAMD2B COPRS DDAH2 RAB11A TRIM34 CCR4 TNFSF12 UBE2C BLM TXK ELMO2 NFE2L2 PIGV ITK NANS CHD7 ETHE1 AREG AOAH DLL1 CD4 CD200R1 HRH2 ZNF791 GPR183 IDI1 AK4 MDFIC ASB7 STAT3 GNG10 CCR5 PDCD4 ZNF682 AHR ATXN1 RAPGEF6 TREML2 APOL4 TIFA SLC2A3 SNX11 UGP2 RC3H2 FAM110A ZNF672 PIP4K2A TBC1D20 PPP3CA RAB27A FURIN ZNF217 GPC3 CDCA7L CTLA4 FRMD6 SLAMF6 ICOS NEK6 UBASH3B SRD5A3 FLI1 ST7L IFNGR2 MCM10 TNFSF4 FAM89A CYTIP RRAS2 TENT5C

Column: 44f8762cc34243a5fdea0a05.xlsx-DEGs_specific_for_each_wave-intermediate_Up_CD8_specific
Caption: compute the scores for the CD4+ and CD8+ T cell subpopulations in COVID-19 patients (**Table 1**)
Genes (305): EPS8 PALM2AKAP2 TMA16 CCND2 IPO4 GRAMD1C SMCHD1 NME2 CCDC146 CALD1 DPM2 PYCR1 AIDA PDF GSDMB CYCS NUP42 ART3 BARD1 WDR12 SLA2 RAB31 PNO1 RASGEF1B ISOC2 TMSB10 FARSB DCUN1D3 OR52K2 EIF2S2 HYPK PLD6 SAMD4A SOX8 MYO1B CAMK2D TXN PPP1R14B UBE2F FYTTD1 MYO5C EIF4A1 C1QBP C9orf43 ZNF850 PAM16 LARP1 IL15 WEE1 BCL6 ALPK1 SFXN4 RCL1 NHEJ1 EBNA1BP2 WARS1 BZW2 TARS1 TIMM44 PSMA5 CALM3 DDX10 RNASE6 ACOT7 ZNF239 NR3C1 SMAD1 FCHSD2 NAA25 WDR64 APOBEC3F RBFA BOP1 SPATA13 DBF4B NEURL3 DNPEP HEXD NETO2 PEMT SLC1A5 H2AC19 HDAC4 SRM B3GALNT1 MYCBP2 GUCD1 SLC7A11 PHPT1 ASNS NEK8 NDUFA9 RPF2 HPDL NRIP1 SLC37A1 DCTPP1 POLR3H SUPT3H LYAR ENO1 PPA1 RIOX2 PGAM5 USP6NL SPTLC2 GINS1 ZNG1E NFIX WDR74 MCL1 TRIM26 CSRP2 UCHL3 IL2RB PINX1 SLC38A5 NME1-NME2 KIF5C CD109 TOP1 NUS1 TTK IFRD2 GTPBP2 PSMA4 SLC7A1 SNRPF PSMA6 SELENOI ST3GAL6 NKX3-1 SACS MTHFD1L PRMT3 PTPRK YARS1 GSDMD TNFRSF11A SYNCRIP ATF3 BIVM-ERCC5 FMR1 SERHL2 CCDC77 ELK4 SLC16A1 LYRM4 CAD SIDT1 TIGIT HPSE TWNK SOS1 NFKBIE CHRNB1 AIMP2 RHBDD1 PANX1 C3orf52 MZB1 TRIB3 BID LY86 ADAM28 ANXA3 URB2 CHST5 ZFYVE26 WDR43 FKBP11 PHGDH STAP2 SDK1 PALB2 MAT2A TK1 RCCD1 RAB24 ITPK1 QKI RNF144A TRIM56 SLC39A14 ZMYND19 HK2 EFR3A OXSR1 APOO PYCR3 DGLUCY FRMD3 LRP8 EMP1 PFKP COXFA4L3 OR52N4 IFIT1B UBXN8 UTRN TYMS TSPAN33 SLC3A2 MAP3K5 ZNF273 SNTB1 DESI1 OGFR AKAP6 COA6 SORD PWWP2B TTC39B DUSP6 EPB41L3 BCAT1 TUBA1C PAICS FAR2 ING5 LRRC3 CTPS1 UBE2E2 RTKN2 SCARB2 AEN FAAH2 RCN1 H2AC18 CIMAP1B GTPBP1 SERPINB6 PSMA3 ANKRD55 BNIP1 GPATCH4 NUCB1 HSPA1B JAK2 FABP5 PSMA2 PTMS TNK2 PRKAR2B METTL1 OGFOD3 RNF157 C4BPB PSAT1 HSP90AB1 DENND5A DDX39B RIMKLB SLC25A28 TNF ZNF257 FBXW8 SMKR1 RNF213 C2orf66 LRATD2 TIPIN LYRM1 DDIT3 LMO2 RMDN2 MAN1A1 CHURC1-FNTB ST3GAL5 NOLC1 WDR4 SUMO3 DGKH TCAF2 PPFIBP1 NTPCR PRG4 GDPGP1 COPZ2 NOL6 XRN1 ADRB2 MLLT6 PUM3 NT5DC3 CAMKK2 RPS6KA5 GZMK MEPCE MLLT1 NME1 DISC1 MAGOHB PRKX WIPF1 TRAF2 RARA SYNE2 DCUN1D5 POLR1A NOPCHAP1 GRPEL1 EIF4EBP1 PUS7 TRAF3

Column: 44f8762cc34243a5fdea0a05.xlsx-DEGs_specific_for_each_wave-late_Up_CD8_specific
Caption: compute the scores for the CD4+ and CD8+ T cell subpopulations in COVID-19 patients (**Table 1**)
Genes (86): CLPP VCAM1 U2AF1L4 DUSP2 OTOF HSD3B7 MRPL2 CAPG SLCO4A1 CARD19 GRPEL2 GALNT2 HEATR5A CXCL13 AMPD2 SKP2 APOBEC3H PFKFB3 GALR2 GRAMD1B SERPING1 DDIT4 CDC7 NKG7 CLDN12 SLC35C1 GNPTAB NINJ1 SH2D4A BNIP3 SMG5 INSIG1 FADS1 SPAG6 LGALS1 SERPINB9 MLLT11 GPR35 PLP2 MYO1G HMGN5 S100A10 FTL EMP3 XCL2 CD7 SGTB KIAA1671 NDUFC2-KCTD14 CEP55 SLC27A2 IDH1 CENPI EOLA2 CYRIA ENDOU DTL CHST11 CHEK1 STRIP2 PPARG IL23A HVCN1 CD70 S100A11 HOPX GLIPR2 IGF1 PDXP DUSP1 IPPK CXCL8 DHRS3 SYTL3 EFCAB7 IL10 HS1BP3 STIMATE-MUSTN1 KIAA0513 IDS NQO1 PLAUR GALM IL23R GNGT2 PLEKHF1

Column: 44f8762cc34243a5fdea0a05.xlsx-DEGs_specific_for_each_wave-early_Down_CD4_specific
Caption: compute the scores for the CD4+ and CD8+ T cell subpopulations in COVID-19 patients (**Table 1**)
Genes (113): RGL4 ITGA5 DAGLB KDM5B CBX4 IFFO2 TMBIM1 ZNF841 MYOM2 SBK1 MARCKSL1 ZBTB4 PPP1R14B TCEAL9 CIMAP3 QSER1 SS18L1 SDCBP2 IL27RA FRAT2 PLEKHA2 PTGR3 PPP1CA CD3D TTC9 CA2 PGM2L1 DUSP1 MIDEAS AKTIP CLPP ARG2 GARRE1 CASP6 DNPH1 ZNF821 BIRC3 AMPD2 AXL TSEN54 ADORA2A RASSF3 KLF13 RGS19 SLCO4A1 DUSP7 CHMP7 CDC6 ATXN7 PLP2 NHERF1 TCF20 NET1 ZNF609 BBC3 SIPA1 TUBA4A C16orf54 CKAP4 LRTM3 MRPS6 SPOCK2 TNFRSF1A SLC5A3 MSL1 NKD1 NCR3LG1 ZNF276 MAZ SEMA4C DUSP2 ACSS1 MAP7D1 RAB33A PRMT2IP BNIP3 SKI EMP3 IRS2 DEXI EPHA1 VSIR IRF2BP2 CTC1 SH3BGRL3 CERK BCL11B TNRC6C UBTF KLHL21 UBL4A DDIT3 RGS10 NINJ1 B3GALT2 RGCC TIPE1 DDIT4 CBL RABEPK YPEL2 TET3 EHD1 SIAH3 CNN2 TMEM160 LAT WNT10A PDE5A ZFP69 MRPS34 ZNF20 LDLRAP1

Column: 44f8762cc34243a5fdea0a05.xlsx-DEGs_specific_for_each_wave-intermediate_Down_CD4_specific
Caption: compute the scores for the CD4+ and CD8+ T cell subpopulations in COVID-19 patients (**Table 1**)
Genes (393): TJP2 ZNF8 DNTT FXYD7 SMIM14 ITM2C MYADM ADAM22 CCDC191 ST3GAL1 TET1 ITGB2 IER3 PDGFB ARNT MCCC1 SOX4 UBL3 CILK1 PORCN MEI1 AHNAK CALHM2 MORC2 AGAP2 TMEM45B TECPR1 SYNGR1 NISCH LRRC2 DRC2 HLA-DMB TCEA3 LRRC8A RRAS PRKCB MXD4 FAM177B DMXL2 LSP1 C5orf34 JAML GNG4 SIGIRR ESPL1 CPT1B ZNF563 TRIM52 UCP2 CD58 BAD CEP170 NAP1L2 MPP7 KYAT1 BCR GLIPR1 FCGRT DPEP2 FEM1A MAP6D1 LPCAT2 SWAP70 SLC16A10 CEP19 IMPDH1 MAP4K2 KIAA1671 ATP9B DOK6 ATP2A3 CENPK DGKZ LIMK2 TSC22D1 COTL1 VAMP1 ZDBF2 GFI1 EVI2B WDR37 ARRDC3 LRTOMT FYN DOK2 CTNNAL1 FBXL16 ZNF470 PTPN7 C12orf75 EPHB6 MKI67 ARRB1 NIN RGPD2 C1orf115 ANKMY2 PAG1 STARD4 CRTAM PECR ABHD4 ARL6IP5 NELL2 MAST4 SNTB2 FLNB SANBR GABARAP CLMB IKBKE LRRN3 H2AJ GABBR1 GCNT4 LAPTM5 KCNMB4 KLHL24 FBXO34 ADAMTSL5 ANKRD13D WDHD1 RGS16 HEATR5A SLC25A42 HIP1R MARF1 DEPDC7 PEX11A PIK3CG CD84 PIP4K2B GPR18 MAP2K1 RFLNB TMEM71 CDC14B ARHGAP12 KRT2 ARHGEF11 POU2AF1 NRCAM ATG14 HOPX HABP4 CEP97 CYREN DNAJB2 PKIG GNPTAB PLXNC1 MPZL3 PSTPIP1 ITGB7 SNX14 IGSF22 VGLL4 GRK3 ZNF215 RHBDD2 CHKA DIP2A TRAF3IP3 KLHL3 ZDHHC7 NUP210 ALDH3A2 VIPR1 ARL3 BMF IFNAR2 EHMT2 PAM FGFBP2 CCNG2 REL GPATCH11 GPR160 STK39 CD4 CCDC134 H1-4 ZNF711 TMOD1 MGAT5 RNF168 INSR TENM1 BCL2L1 CTDSP2 ACSS2 MAGEH1 VDR DNASE1L1 TNFRSF1B SLC35E3 ITM2A MBNL2 DHX57 MED15 NCKAP1 ST8SIA4 CCND1 VSIG4 PLEKHA1 TBC1D10C PHF2 ALDOC DHRS4L2 RPS6KA2 TIPE2 ZSCAN22 HMGB2 RAI2 ERGIC1 TMEM154 IRGQ WNT7A ERVFRD-1 GPR174 HAL HEMGN PEAK1 P2RY8 CYB5R5 TMEM14A CCDC112 GRAMD1A SELENON BEX3 CEP250 EVI2A SCLY PLXDC1 OSBPL2 GSDME RNF125 ARHGAP21 DHRS13 DOCK11 ANKRD39 HLA-DMA PPM1M LITAF ABCG1 FLNA CTSF ZNF217 CAPN12 GAL3ST4 NUCB2 DZIP3 ANKZF1 PBXIP1 EIF2AK3 ZNF483 PCYOX1 TBL1X HCST OSBPL3 CARHSP1 KRT72 H1-3 MEGF6 DNAJC1 MYO18A ZNF763 IRAG2 RAB40B PRCP CORO1B RNF166 LPXN AGO4 FLII SNX9 MDFIC NDRG1 GNB5 MOAP1 SEC61A2 ZNF540 PPP2R5A ADORA2B PKIA ZNF823 HPCAL4 S100A4 KRT73 DPYSL2 EPB41 RNPEPL1 MID2 SPTBN1 ZNF589 TPRG1 MYO1F TRAF5 TBC1D8 PIK3CD EPAS1 TEX2 PACSIN2 FHL2 ARHGEF6 TMC8 N4BP2 FRY CTNNA1 CRY1 DHRS1 MCTP1 P2RY10 UNC13D FLOT2 SSBP2 PFKL TGFBR1 ZNF440 ZNF229 SLC39A8 MAP2K6 CR2 CXCL8 POU6F1 ZNF182 RLN1 RTL8C NFIA SEC14L2 AGBL2 ARHGDIB ANTXR2 PGBD2 IDH1 TMEM107 SLC35G2 LIG1 ORC1 ICOSLG PHC1 CHRM3 NLRP3 ZNF827 WDR54 BCAS4 AXIN2 FRMD6 TOP2B ATXN7L1 LMLN FMNL1 PLAG1 THRA ZBTB38 PDE7A DBNDD2 ATP6V0E2 PTPN22 ECRG4 IGF2R ERRFI1 NBEAL1 CNPY4 MYO1C ARHGEF7 CFAP44 CTSD PPP1R15A SMAD3 ZNF607 HSBP1L1 TMEM9 HSPB1 ZNF443 AOAH ATG9B APOBEC3B FAHD2B GLMP NDRG2 SLC25A53 APBB1IP RWDD2A SPATA6L RNF44 PINK1 CAPN1 SYTL1 ANKH RASA1 PPP3CA TMEM256

Column: 44f8762cc34243a5fdea0a05.xlsx-DEGs_specific_for_each_wave-late_Down_CD4_specific
Caption: compute the scores for the CD4+ and CD8+ T cell subpopulations in COVID-19 patients (**Table 1**)
Genes (222): SPECC1 GJB2 ATP8B1 PLEKHG1 ATP1B1 ZC3H6 HNF1B IRF1 MZF1 SMAD7 AHR FOXP1 NTRK2 CD160 NEK6 PTGER2 CD1C DIRAS3 NPTX1 CCR8 SNRK WHAMM TBC1D30 PTPRK KIFC2 RCAN1 OXCT2 SLC35E2B DEPP1 TNFSF15 PDE3B KRT7 CH25H GBP4 MS4A6A FBP1 RETREG2 TAC1 ABCC1 HS3ST1 BCL2 DUSP10 ZNF318 CD276 ZNF746 ZCCHC18 MEST ACTG2 TSPYL2 SHISA9 STAT5A CASTOR1 S1PR3 EBI3 TNC MAD1L1 NFKBIZ PTPRN2 SOS1 ZNF549 ZNF844 RGPD1 SPP1 PHLDA2 XCL1 PTP4A3 PLCL1 PAQR8 TMEM200A EPHX2 SLC9A7 MYO3B HES6 ADAMTS3 EXOC3 PDE7B PPFIBP1 ID2 PABPC1 RIMKLB B3GALNT1 FNBP1 GATAD1 SMKR1 CD80 MAP7 CPA5 SLC16A14 ATM DOK5 SPRY1 CCDC88C HTR2B NINJ2 XCL2 WWC1 CCNI2 AHRR CABLES1 TNFSF4 LMCD1 CSF2 SLC1A4 AOPEP LIMA1 CIBAR1 ZXDC AQP9 IL1A COLQ TP53INP2 CYP1A1 FLT3LG FAM81A MEF2C CYP1B1 CHRNA6 CCDC136 PTPN20 TLR5 DNAJC5B AMOTL1 AHI1 CCNI AACS TESMIN PCED1A UGCG ME3 GUCY1B1 IL6R MYO1E PCSK5 COCH ANKRD35 FHOD1 RPL13A PMCH NBPF3 TLE4 CAV1 FAM193B RIPK2 ENPEP FOXN3 NCALD CCL22 ATP12A TMEM63A ERCC6 TRAPPC6A KLHL42 HOMER2 CNN3 FBXO15 TNRC6B FAM110A SAMSN1 PTGIR HLA-DQA1 FAM13B METRN SLC40A1 GUCY1A1 SLCO3A1 BAIAP2L1 RASSF4 ZNF395 RHOU HHAT HEY1 TNFRSF4 ASXL2 VEGFB LRRC32 MEOX1 GADD45G KLHL13 IL4 NOP53 SOCS2 TESK2 SESN1 RASA3 NEBL CD83 CDK14 C1orf162 PSTPIP2 SPINT2 IL33R IL13 CCR6 APOL4 NBPF9 TPST1 B3GNT5 GOLGA8S TNFSF12 PIP5K1B GORASP1 HNRNPA0 DPYD TIPE3 CREBBP UBD TSC2 PHLPP1 CLEC11A C2orf68 PKD1L3 IKZF2 CTSH ZFP14 DENND11 MANSC1 ETS2 TOX ADARB1 AHSP RLBP1 TEF

Column: 44f8762cc34243a5fdea0a05.xlsx-DEGs_specific_for_each_wave-early_Down_CD8_specific
Caption: compute the scores for the CD4+ and CD8+ T cell subpopulations in COVID-19 patients (**Table 1**)
Genes (223): KLF11 ATP5IF1 MAP3K2 PFKFB3 TAGLN2 TOP2A BCL9L PDK2 ZBTB3 TRPM2 SIK2 ZDBF2 RILPL2 SUMO3 TPPP CHMP7 SH2D4A ITPKB TRIP10 EHD1 PHF21A AGPAT2 OVGP1 LPAR5 MRPS6 TRO SERHL2 AVPI1 PC SLC26A4 ZBTB40 LRRC8A HDAC5 RTN4R PDXP SESN2 PHF23 ZNF786 EFCAB7 SLC22A15 N4BP3 SH3TC1 XXYLT1 BPGM ARHGEF2 RNASE6 CEP19 SIPA1 SACK1F DUSP2 MRPL2 ZNF664 PLEC TBXA2R PRRC2B TRIM35 MGAT1 LASP1 FAM78A AMIGO1 ST6GALNAC6 SCNM1 S1PR4 IFFO2 KLF13 CD79B GPR35 C12orf57 TYMS IGIP ELL3 SMG5 GPR146 TIPE1 CXorf65 SGTB OGA ADCY7 UBL4A UBTF NLRC3 PPP1R14B CCHCR1 CDKN1B ORAI2 LYPD3 TMEM223 KCTD12 CDC25B CXCR3 LRRC8D DAGLB BCL11B NDUFC2-KCTD14 LY86 YPEL2 NR3C1 RHOF RTL10 TCF7 RSPH3 DBP TSC2 SPRY1 PIK3R5 DPEP3 EEIG1 GLMP DNASE2 UNC119B P2RY8 CAPG ZNF660 ACSL1 KCNJ12 KIAA1671 RBM38 LPAR2 POLR3G ANKRD39 BMAL2 HNF1A MANBA ARHGAP30 FAM13A DDIT3 GSE1 INKA1 PIWIL4 ZBTB18 KCNJ13 CDC6 PIP5K1B GPRASP3 PLEKHA2 RNF166 CD248 STX6 CD7 SOX12 PGLYRP2 PTDSS2 CTDSP2 TNFRSF1A POU2AF1 SLC7A1 WASF2 MKNK2 CHI3L2 ABHD4 ATOSB SBK1 NBPF1 GNL1 CPT1B CTDSP1 FMC1-LUC7L2 CLPP FOXN3 CCNI2 GCNA CAMKK1 SERTAD2 RAB36 KDM8 FMNL1 DNPH1 ING5 CALM3 NCR3LG1 TSPAN14 CTNNA1 RGS19 PPM1N MID1IP1 HDC AMPD2 NHEJ1 TSHZ1 ANTKMT BCAT1 STARD10 TMSB10 CYRIA IER5 CHEK1 RASSF3 LEKR1 SLCO3A1 ADCY3 PLAG1 ANP32A MAP2K3 PLEKHO1 ZNF792 ZC3H12A ARHGAP45 ARHGAP9 NUDT16L1 CLSPN RHEBL1 ATP8A2 CA2 RETREG2 PGGHG MYCBP2 CCDC134 LBH IL27RA SMURF2 FAM217B HMMR CDC34 B4GALT1 MFNG GRPEL2 KLHL18 CRIP1 IPPK PASK A1BG MRTFA TRIM24

Column: 44f8762cc34243a5fdea0a05.xlsx-DEGs_specific_for_each_wave-intermediate_Down_CD8_specific
Caption: compute the scores for the CD4+ and CD8+ T cell subpopulations in COVID-19 patients (**Table 1**)
Genes (445): TRIM39 MAP4K2 CDK5 CNPY4 HOPX ACO1 IL10RB HKDC1 SLC16A14 HAGHL BNIP3L ANXA6 PLXDC1 ABHD6 HSBP1L1 SH3BGRL2 KLHL24 ZFP37 P4HTM SYNGR1 DSC1 SMYD2 AHCYL2 SPIC FLOT2 SERPINF1 CD14 TSEN54 MIDEAS OSCP1 ZBED11 ESPL1 ULK4 PRKACB ABTB1 SEC61A2 SMPD1 THRA CEP162 ABHD14A FNIP1 RAD54B FERMT3 VSIG1 BIN1 ZNF254 RND1 ASB13 NMT2 PDE9A EPHX2 SSBP2 SYTL2 ACTN1 HSD17B11 CABIN1 GLB1 TBC1D10C FXYD7 DPEP2 FOCAD SH2D1A INPP5B LXN ERP27 S1PR1 JAML SCRN1 ALDOC DORIP1 TSPAN4 LCK AXDND1 TOP2B KRT2 ERGIC1 CCPG1 DDB2 ADGRG5 HERC3 MAP2K6 TMCC2 TOX TECPR1 ATP6V0E2 DENND10 CTSD ENTHD1 RPS6KA1 LIMK1 H2BC21 ANO10 WDFY2 TBC1D10A TTLL1 TMEM71 ARHGEF18 CCND1 CDKN2C PNPLA8 GNAI1 IKBKE AKR7A2 TIFA VIPR1 ATG4D ARID4A PJA2 KLHL13 C1orf56 TMEM169 KLRC4 SMYD4 UBASH3A CDC7 SIGIRR IDE APBB1 ZNF223 GNB5 CELF6 ZBTB38 ANKZF1 ZNF442 CORO1B MSANTD3 PIGS RBL1 DENND1C ALDH7A1 FGD3 ZFTRAF1 ATP23 BIVM KIFBP RBL2 DALRD3 SACM1L ECI2 ZNF30 ADGRG6 APPL2 IL21 MPPE1 CIDEB AOAH TP53INP2 SPINK2 MAP7 CAT SLC25A13 LPXN ZCCHC18 ZBTB25 MAD1L1 HLA-DRB5 THEM4 CAMK1D RASSF7 LAYN RASGRP2 ALAD CTSF SORBS3 IL4R GFI1 STXBP1 FCRL6 MAST4 PHF10 IL23R SFXN3 SLC46A3 ADORA2B ABCD4 SPATC1L KIF27 PYGB DHRS1 LMBR1 NECAB3 EXD2 ARL2BP TSLIG3C STK38 ADA HIPK3 KRT72 LDOC1 SLC39A13 STK10 TPM1 PIGX KLRC4-KLRK1 TARS3 TM7SF2 FRMD6 LLGL2 PLCD1 ITGB7 TCP11L2 ITGAL PTPN9 TIAM1 HMGB2 NELL2 HPGD TMEM107 TM7SF3 PRCP IGFLR1 UNC13D SYTL1 PECR ZSCAN18 EPHA1 SEC14L2 GPR160 SMOX ACOT8 ITGB2 MGAT5 CENPK APAF1 THEMIS2 TMEM25 TMEM53 NR4A2 RRM2B LRRC23 TMLHE ABCD2 TMEM67 SLC25A43 TMC8 MAP4K1 KBTBD3 EHHADH MAGEF1 BCL3 SPATA6 GRK6 FCGRT ASF1B PXYLP1 C10orf88 FAM185A ZNF93 GSTM2 CDC14B LYRM9 KL DCLRE1A SPATA7 ERCC6 CALCOCO1 TPP1 TMEM63A UBN2 SLC2A13 HLTF MYO1G GLIPR1 TP53INP1 LEFTY2 CDK19 CYREN NSG1 COG1 CD58 CHURC1-FNTB FZD3 FAM50B SELPLG C12orf75 VAT1 TADA3 N4BP2 ALDH6A1 LYN RNF130 MXRA8 CREBL2 ARHGAP21 BBS2 PRKCI SPINT1 C8orf58 PECAM1 PCYOX1 TMX4 CCDC57 ZNF225 VMA22 IRAG2 CTPS2 SLC35D2 SNX30 BNIP3 TMOD1 C5orf34 TMIGD2 HLA-DPB1 PLEKHB1 PACSIN2 ZNF449 GAL3ST4 ZNF711 SLC26A11 JAM3 STRIP2 SPAG5 GDF9 AK5 IL1B ZNF627 CCDC69 IER3 BCAS4 CEP70 EIF2AK4 ITSN1 IFT80 ZNF248 ZNF665 ASB2 ZNF709 FCER1G PRKCA PIP4P2 HABP4 UNC119 FLNA ACP2 YPEL4 SUMF1 OCM ZNF630 CD9 MPP7 CEMIP2 AMPD3 ING4 VPS16 SMIM14 NME3 ILK ATXN7L1 OSBPL1A ZNF821 CASTOR1 XYLT1 THAP8 TPST1 PLBD1 LY6G5C CR2 MMP28 NAALADL1 ZNF441 B3GALT4 NADSYN1 SLC39A8 MXI1 ZFYVE21 LAPTM5 CRIP2 HEMGN IFT172 VNN2 TDRKH DUSP10 TPST2 CYTH4 ROBO1 ZNF17 RGS2 CCDC121 SNED1 SPICE1 SESN1 LPCAT4 CARNS1 MBNL2 PIK3IP1 TC2N ZNF318 SLC16A10 CACHD1 UCP2 SPTBN1 MAP2K1 MIMS2 DHRS13 MAP3K6 SCPEP1 JAKMIP1 TMEM14C ARHGAP12 TRAF3IP2 NAP1L3 NFIA PAOX MXRA7 FLNB SORL1 P4HA1 PDE4DIP RWDD2A PRXL2B CYFIP1 TCEA3 POFUT3 ATL1 PLPP6 TOX2 NDRG3 NUCB2 DRC9 AKAP8L CD101 ANKMY2 DHRS7 RFLNB FCMR ASL PTPN12 ORAI3 PDE7A TMEM154 STK17B ZSCAN16 IFT88 RTL8C HDAC11 LITAF NCKAP1 WDR54 SFRP5 NLRP1 LSP1 AGPAT1 EDEM2 ERBB3 FBP1

Column: 44f8762cc34243a5fdea0a05.xlsx-DEGs_specific_for_each_wave-late_Down_CD8_specific
Caption: compute the scores for the CD4+ and CD8+ T cell subpopulations in COVID-19 patients (**Table 1**)
Genes (132): MFSD11 UGCG RPL36A-HNRNPH2 RAI14 ZNF594 XRN1 COTL1 GPRIN3 PSTPIP2 CCNE2 XBP1 STAT1 GADD45G SRD5A3 IRGM FRMD4B PTPRK ASRGL1 TMEM140 KDSR RALB SPATA13 ATP8B1 TTC3 HLA-B EFR3A REG4 DCLRE1C IKZF4 RGS1 KIFC2 SYNE2 GBP4 NMU KRT79 KIT PALM2AKAP2 MXD3 DOCK3 SNTB1 CCL1 IDH2 NNAT MS4A6A CYLD IRF1 ATM DEPP1 RIPK2 PLCL1 DGKH UCP3 GSTA4 KDR MYO5C ITGA6 ZNF672 RPS6KA5 RTKN2 STING1 PMP22 MYH10 IPCEF1 AP1AR ZNF19 SBNO2 DTNBP1 RAPGEF6 SCYL3 GBP5 CTSH PLXNA3 LPIN2 TTC39C GBP2 SNX9 GJB2 DOK5 ZNF135 KNL1 ERAP2 NME4 CDCP1 GPC3 JAK2 RNF103-CHMP3 VSIG4 GUCY1B1 IFT38 APOL3 IRF2 NTNG1 GZMK LPCAT2 UBE2F ETHE1 GABRA4 MAP2K4 HPSE TAP2 CD68 FAM156B PDE4B RASA1 AHR NEK6 WEE1 MYB SOS1 CPPED1 SOCS2 HOMER2 BRIP1 TNFRSF10A RGS4 CCR4 AFF3 CAV1 IL17D RCAN1 BAMBI IFT57 UGP2 SERPINE2 EID3 PSEN2 ARHGEF3 FLVCR2 DERL3 ETS2 FAM89A STRBP

Column: 44f8762cc34243a5fdea0a05.xlsx-IFN_Score_A_and_B-Unnamed_1
Caption: compute the scores for the CD4+ and CD8+ T cell subpopulations in COVID-19 patients (**Table 1**)
Genes (18): SERPING1 UBE2L6 TRIM38 LAMP3 MX1 EIF2AK2 BST2 TAP1 IFIH1 UNC93B1 NT5C3B IFI16 CASP1 HERC5 STAT1 SOCS1 SP100 PHF11
